Paper: PMC5545832
Source: Rummagene, which extracts columns of genes from supplementary tables. Genes are given as human symbols even where the study used another organism, and not in the table's order.

Column: 12935_2017_Article_444.nxml--Hub_gene
Caption: in another database TCGA to confirm the results. The outcome was summarized in Table **4**  Validation of the hub genes in TCGA databaseCADCCND1ATMRB1DNM2EGFRACTA1SSTESR1
Genes (9): ACTA1, CCND1, ATM, SST, CAD, DNM2, EGFR, ESR1, RB1
